Paper: PMC5517040 (part 31 of 40)
Gene lists read by software from the paper's tables and supplementary files (Rummagene). Names were converted to human gene symbols, whatever the organism studied; row order is not kept.

Column: pcbi.1005633.s013.xlsx-Table_S11-Unnamed_280
Caption: influenza symptoms, as shown in Fig 3 and S2 Fig. There were 10 sDNBs (**S11 Table**)  sDNB and early-warning signals based on the other threshold.(XLSX)  Click here for additional data file
Genes (9): SAMHD1, MED21, ARSB, ORM2, TMEM126B, RBM12B, CTBP1, TAP1, HINT1

Column: pcbi.1005633.s013.xlsx-Table_S11-Unnamed_281
Caption: influenza symptoms, as shown in Fig 3 and S2 Fig. There were 10 sDNBs (**S11 Table**)  sDNB and early-warning signals based on the other threshold.(XLSX)  Click here for additional data file
Genes (9): ADD2, DOK5, CD52, BATF3, RAB5A, FGB, GK, SAP30, ZNF430

Column: pcbi.1005633.s013.xlsx-Table_S11-Unnamed_282
Caption: influenza symptoms, as shown in Fig 3 and S2 Fig. There were 10 sDNBs (**S11 Table**)  sDNB and early-warning signals based on the other threshold.(XLSX)  Click here for additional data file
Genes (9): FXR1, CASP5, ZNF14, MBD2, AHCY, USP25, FKBP1B, RFPL2, PARP12

Column: pcbi.1005633.s013.xlsx-Table_S11-Unnamed_283
Caption: influenza symptoms, as shown in Fig 3 and S2 Fig. There were 10 sDNBs (**S11 Table**)  sDNB and early-warning signals based on the other threshold.(XLSX)  Click here for additional data file
Genes (9): TOR1AIP1, SERPINB9, SERPING1, LOXL2, IFIT3, LGALS9, STX18, SRPK1, IL10RB

Column: pcbi.1005633.s013.xlsx-Table_S11-Unnamed_284
Caption: influenza symptoms, as shown in Fig 3 and S2 Fig. There were 10 sDNBs (**S11 Table**)  sDNB and early-warning signals based on the other threshold.(XLSX)  Click here for additional data file
Genes (9): PHTF2, CTSS, SPTLC2, MOB1A, CCNJ, GJA1, PLSCR1, NKX6-1, NFIL3

Column: pcbi.1005633.s013.xlsx-Table_S11-Unnamed_285
Caption: influenza symptoms, as shown in Fig 3 and S2 Fig. There were 10 sDNBs (**S11 Table**)  sDNB and early-warning signals based on the other threshold.(XLSX)  Click here for additional data file
Genes (9): C1GALT1C1, RBBP9, DUSP6, GCA, IL1B, LPAR6, PTP4A1, PPME1, STAT2

Column: pcbi.1005633.s013.xlsx-Table_S11-Unnamed_286
Caption: influenza symptoms, as shown in Fig 3 and S2 Fig. There were 10 sDNBs (**S11 Table**)  sDNB and early-warning signals based on the other threshold.(XLSX)  Click here for additional data file
Genes (9): SOD2, EPB41L3, TBCC, MINDY2, ARPC1A, PSMB8, TPI1, PSEN2, OIP5

Column: pcbi.1005633.s013.xlsx-Table_S11-Unnamed_287
Caption: influenza symptoms, as shown in Fig 3 and S2 Fig. There were 10 sDNBs (**S11 Table**)  sDNB and early-warning signals based on the other threshold.(XLSX)  Click here for additional data file
Genes (9): UGCG, CEMIP, ANKFY1, SLC2A11, B4GALT5, OAS1, IFITM3, CASP7, TAP2

Column: pcbi.1005633.s013.xlsx-Table_S11-Unnamed_288
Caption: influenza symptoms, as shown in Fig 3 and S2 Fig. There were 10 sDNBs (**S11 Table**)  sDNB and early-warning signals based on the other threshold.(XLSX)  Click here for additional data file
Genes (9): SHFL, ZBTB7C, HSPA13, IL15, ACSL3, ENTPD1, LGR4, ARSL, AHCY

Column: pcbi.1005633.s013.xlsx-Table_S11-Unnamed_289
Caption: influenza symptoms, as shown in Fig 3 and S2 Fig. There were 10 sDNBs (**S11 Table**)  sDNB and early-warning signals based on the other threshold.(XLSX)  Click here for additional data file
Genes (9): PLSCR1, PSPH, STATH, CDC25C, LDLR, CASP8, OAS1, NOP10, IFITM1

Column: pcbi.1005633.s013.xlsx-Table_S11-Unnamed_290
Caption: influenza symptoms, as shown in Fig 3 and S2 Fig. There were 10 sDNBs (**S11 Table**)  sDNB and early-warning signals based on the other threshold.(XLSX)  Click here for additional data file
Genes (9): IL1B, TMEM123, PHF11, BIRC5, NRIP1, H3C2, ATP5F1C, TNFSF8, SLC6A20

Column: pcbi.1005633.s013.xlsx-Table_S11-Unnamed_291
Caption: influenza symptoms, as shown in Fig 3 and S2 Fig. There were 10 sDNBs (**S11 Table**)  sDNB and early-warning signals based on the other threshold.(XLSX)  Click here for additional data file
Genes (9): TLE2, ERP29, C5, GFRA1, PPP2R5A, GTPBP1, KDELR2, SLC27A3, BCL10

Column: pcbi.1005633.s013.xlsx-Table_S11-Unnamed_292
Caption: influenza symptoms, as shown in Fig 3 and S2 Fig. There were 10 sDNBs (**S11 Table**)  sDNB and early-warning signals based on the other threshold.(XLSX)  Click here for additional data file
Genes (9): MS4A4A, VCPIP1, PDCD4, CST2, DUSP21, TRIM29, DAPP1, FEM1C, AMFR

Column: pcbi.1005633.s013.xlsx-Table_S11-Unnamed_293
Caption: influenza symptoms, as shown in Fig 3 and S2 Fig. There were 10 sDNBs (**S11 Table**)  sDNB and early-warning signals based on the other threshold.(XLSX)  Click here for additional data file
Genes (9): DOCK4, CDC40, CD86, PLSCR1, PSEN1, RALB, AKIRIN1, IPO4, SDC2

Column: pcbi.1005633.s013.xlsx-Table_S11-Unnamed_294
Caption: influenza symptoms, as shown in Fig 3 and S2 Fig. There were 10 sDNBs (**S11 Table**)  sDNB and early-warning signals based on the other threshold.(XLSX)  Click here for additional data file
Genes (9): TSPAN6, CBX3, YKT6, TGS1, SERPING1, GAL, MAFB, TRPM4, SRBD1

Column: pcbi.1005633.s013.xlsx-Table_S11-Unnamed_295
Caption: influenza symptoms, as shown in Fig 3 and S2 Fig. There were 10 sDNBs (**S11 Table**)  sDNB and early-warning signals based on the other threshold.(XLSX)  Click here for additional data file
Genes (9): CLIC4, AP2S1, GADD45B, MAGI1, FA2H, MAD2L1BP, ZNF292, SLC31A1, ZBTB7C

Column: pcbi.1005633.s013.xlsx-Table_S11-Unnamed_296
Caption: influenza symptoms, as shown in Fig 3 and S2 Fig. There were 10 sDNBs (**S11 Table**)  sDNB and early-warning signals based on the other threshold.(XLSX)  Click here for additional data file
Genes (9): FKBP15, LSM3, RIGI, GK, RBBP4, VAMP3, GOLM1, PSMB10, CALD1

Column: pcbi.1005633.s013.xlsx-Table_S11-Unnamed_297
Caption: influenza symptoms, as shown in Fig 3 and S2 Fig. There were 10 sDNBs (**S11 Table**)  sDNB and early-warning signals based on the other threshold.(XLSX)  Click here for additional data file
Genes (9): DMAC2L, LAMC1, FGL2, GCNT1, SMARCD3, ETV3, AKR7A3, C1GALT1, RGS1

Column: pcbi.1005633.s013.xlsx-Table_S11-Unnamed_298
Caption: influenza symptoms, as shown in Fig 3 and S2 Fig. There were 10 sDNBs (**S11 Table**)  sDNB and early-warning signals based on the other threshold.(XLSX)  Click here for additional data file
Genes (9): SLC27A5, HERC6, KCNA5, TMEM50B, NAGK, FXYD6, ELF1, TOP2A, RAB29

Column: pcbi.1005633.s013.xlsx-Table_S11-Unnamed_299
Caption: influenza symptoms, as shown in Fig 3 and S2 Fig. There were 10 sDNBs (**S11 Table**)  sDNB and early-warning signals based on the other threshold.(XLSX)  Click here for additional data file
Genes (9): OASL, RAB27A, ZNF267, OAS1, FKBP4, PRRG4, CTRL, TMEM123, TLR5

Column: pcbi.1005633.s013.xlsx-Table_S11-Unnamed_300
Caption: influenza symptoms, as shown in Fig 3 and S2 Fig. There were 10 sDNBs (**S11 Table**)  sDNB and early-warning signals based on the other threshold.(XLSX)  Click here for additional data file
Genes (9): UFL1, NKIRAS2, MAFB, LYRM1, CCNA2, CIAO2B, TMEM51, GALNT3, NOP53

Column: pcbi.1005633.s013.xlsx-Table_S11-Unnamed_301
Caption: influenza symptoms, as shown in Fig 3 and S2 Fig. There were 10 sDNBs (**S11 Table**)  sDNB and early-warning signals based on the other threshold.(XLSX)  Click here for additional data file
Genes (9): HBD, TFPI2, IL15, TEX13B, CLEC7A, CKB, NCKAP1L, RUBCN, SECTM1

Column: pcbi.1005633.s013.xlsx-Table_S11-Unnamed_302
Caption: influenza symptoms, as shown in Fig 3 and S2 Fig. There were 10 sDNBs (**S11 Table**)  sDNB and early-warning signals based on the other threshold.(XLSX)  Click here for additional data file
Genes (9): RDX, CD2AP, CUL1, IRF1, HSP90B1, RIGI, PJA2, MX1, GBP1

Column: pcbi.1005633.s013.xlsx-Table_S11-Unnamed_303
Caption: influenza symptoms, as shown in Fig 3 and S2 Fig. There were 10 sDNBs (**S11 Table**)  sDNB and early-warning signals based on the other threshold.(XLSX)  Click here for additional data file
Genes (9): UTY, PELI1, WSB1, SSNA1, PSME2, HES2, FZD2, QKI, DCLK1

Column: pcbi.1005633.s013.xlsx-Table_S11-Unnamed_304
Caption: influenza symptoms, as shown in Fig 3 and S2 Fig. There were 10 sDNBs (**S11 Table**)  sDNB and early-warning signals based on the other threshold.(XLSX)  Click here for additional data file
Genes (9): NDUFB6, COQ10B, PDE6B, SPATS2L, RBCK1, PFDN4, CAPZA2, ZNF124, LMO2

Column: pcbi.1005633.s013.xlsx-Table_S11-Unnamed_305
Caption: influenza symptoms, as shown in Fig 3 and S2 Fig. There were 10 sDNBs (**S11 Table**)  sDNB and early-warning signals based on the other threshold.(XLSX)  Click here for additional data file
Genes (9): RSAD2, DEGS1, DNAJB14, IFIH1, RMND5B, NT5DC2, SQOR, CREG1, SLCO4A1

Column: pcbi.1005633.s013.xlsx-Table_S11-Unnamed_306
Caption: influenza symptoms, as shown in Fig 3 and S2 Fig. There were 10 sDNBs (**S11 Table**)  sDNB and early-warning signals based on the other threshold.(XLSX)  Click here for additional data file
Genes (9): COMMD9, IGFLR1, OAS3, FSTL1, RMND1, STX17, ICAM4, KPNB1, C1QB

Column: pcbi.1005633.s013.xlsx-Table_S11-Unnamed_307
Caption: influenza symptoms, as shown in Fig 3 and S2 Fig. There were 10 sDNBs (**S11 Table**)  sDNB and early-warning signals based on the other threshold.(XLSX)  Click here for additional data file
Genes (9): CLIC4, CRK, CMKLR1, ATOX1, RSAD2, ACOT9, SLC6A15, CAT, CAPG

Column: pcbi.1005633.s013.xlsx-Table_S11-Unnamed_308
Caption: influenza symptoms, as shown in Fig 3 and S2 Fig. There were 10 sDNBs (**S11 Table**)  sDNB and early-warning signals based on the other threshold.(XLSX)  Click here for additional data file
Genes (9): NOL4, RTCB, HPSE, GYG1, MCM4, SCG3, DEGS1, ARGLU1, CYBC1

Column: pcbi.1005633.s013.xlsx-Table_S11-Unnamed_309
Caption: influenza symptoms, as shown in Fig 3 and S2 Fig. There were 10 sDNBs (**S11 Table**)  sDNB and early-warning signals based on the other threshold.(XLSX)  Click here for additional data file
Genes (9): FCF1, STX7, DKK3, ZNF22, PGAP1, GAS7, MAN1A1, PEA15, CD46

Column: pcbi.1005633.s013.xlsx-Table_S11-Unnamed_310
Caption: influenza symptoms, as shown in Fig 3 and S2 Fig. There were 10 sDNBs (**S11 Table**)  sDNB and early-warning signals based on the other threshold.(XLSX)  Click here for additional data file
Genes (9): PLXNB2, HERC5, GMPPA, PDK1, SLC31A2, ASPM, RANBP17, ATP6V1E1, IFITM3

Column: pcbi.1005633.s013.xlsx-Table_S11-Unnamed_311
Caption: influenza symptoms, as shown in Fig 3 and S2 Fig. There were 10 sDNBs (**S11 Table**)  sDNB and early-warning signals based on the other threshold.(XLSX)  Click here for additional data file
Genes (9): DNAJC7, DUSP9, MT1M, TAP1, DDX60, SP140, USP15, IFI44, GPER1

Column: pcbi.1005633.s013.xlsx-Table_S11-Unnamed_312
Caption: influenza symptoms, as shown in Fig 3 and S2 Fig. There were 10 sDNBs (**S11 Table**)  sDNB and early-warning signals based on the other threshold.(XLSX)  Click here for additional data file
Genes (9): CASP1, SUPT4H1, CYBB, CMTR1, PTP4A1, CNOT7, FIBP, PSEN1, MOCOS

Column: pcbi.1005633.s013.xlsx-Table_S11-Unnamed_313
Caption: influenza symptoms, as shown in Fig 3 and S2 Fig. There were 10 sDNBs (**S11 Table**)  sDNB and early-warning signals based on the other threshold.(XLSX)  Click here for additional data file
Genes (9): DENND1A, IFI16, REL, STK3, PSMA3, GNS, NFIB, TBCCD1, ATOX1

Column: pcbi.1005633.s013.xlsx-Table_S11-Unnamed_314
Caption: influenza symptoms, as shown in Fig 3 and S2 Fig. There were 10 sDNBs (**S11 Table**)  sDNB and early-warning signals based on the other threshold.(XLSX)  Click here for additional data file
Genes (9): TYMP, TAF9B, DNPEP, BLTP1, TFF1, SLC14A1, MARCO, CPQ, TRA2A

Column: pcbi.1005633.s013.xlsx-Table_S11-Unnamed_315
Caption: influenza symptoms, as shown in Fig 3 and S2 Fig. There were 10 sDNBs (**S11 Table**)  sDNB and early-warning signals based on the other threshold.(XLSX)  Click here for additional data file
Genes (8): ALB, CD164, TMCO1, SUPT4H1, TLR8, MRPL12, MT1HL1, CA1

Column: pcbi.1005633.s013.xlsx-Table_S11-Unnamed_316
Caption: influenza symptoms, as shown in Fig 3 and S2 Fig. There were 10 sDNBs (**S11 Table**)  sDNB and early-warning signals based on the other threshold.(XLSX)  Click here for additional data file
Genes (9): CRBN, PAH, KIAA0040, ASGR2, CWF19L1, TAP1, FAM8A1, FAM111A, C1GALT1C1

Column: pcbi.1005633.s013.xlsx-Table_S11-Unnamed_317
Caption: influenza symptoms, as shown in Fig 3 and S2 Fig. There were 10 sDNBs (**S11 Table**)  sDNB and early-warning signals based on the other threshold.(XLSX)  Click here for additional data file
Genes (9): XAF1, HERC5, ATP5PO, NRIP3, STBD1, DSC2, CCL8, PML, NOD1

Column: pcbi.1005633.s013.xlsx-Table_S11-Unnamed_318
Caption: influenza symptoms, as shown in Fig 3 and S2 Fig. There were 10 sDNBs (**S11 Table**)  sDNB and early-warning signals based on the other threshold.(XLSX)  Click here for additional data file
Genes (9): SERTAD3, CD40, NHEJ1, NKAPD1, COL6A3, FAM76A, RP2, PMAIP1, STOML1

Column: pcbi.1005633.s013.xlsx-Table_S11-Unnamed_319
Caption: influenza symptoms, as shown in Fig 3 and S2 Fig. There were 10 sDNBs (**S11 Table**)  sDNB and early-warning signals based on the other threshold.(XLSX)  Click here for additional data file
Genes (9): OAS3, C1GALT1, TDRD7, DAPP1, RBPMS, EIF3B, SRBD1, HSPA8, TRIM26

Column: pcbi.1005633.s013.xlsx-Table_S11-Unnamed_320
Caption: influenza symptoms, as shown in Fig 3 and S2 Fig. There were 10 sDNBs (**S11 Table**)  sDNB and early-warning signals based on the other threshold.(XLSX)  Click here for additional data file
Genes (9): HBG2, HERC5, ZNF24, PGGT1B, GORASP1, NECTIN2, TFAM, HSPE1, VPS9D1

Column: pcbi.1005633.s013.xlsx-Table_S11-Unnamed_321
Caption: influenza symptoms, as shown in Fig 3 and S2 Fig. There were 10 sDNBs (**S11 Table**)  sDNB and early-warning signals based on the other threshold.(XLSX)  Click here for additional data file
Genes (9): NT5M, OAS1, TXNDC9, AGPAT3, MED28, APOBEC3B, ITIH3, TLR8, C1orf216

Column: pcbi.1005633.s013.xlsx-Table_S11-Unnamed_322
Caption: influenza symptoms, as shown in Fig 3 and S2 Fig. There were 10 sDNBs (**S11 Table**)  sDNB and early-warning signals based on the other threshold.(XLSX)  Click here for additional data file
Genes (9): TLR7, RPA3, LMAN2, PLAGL1, TMCO1, FLVCR2, PLAAT4, GORASP1, IFI44

Column: pcbi.1005633.s013.xlsx-Table_S11-Unnamed_323
Caption: influenza symptoms, as shown in Fig 3 and S2 Fig. There were 10 sDNBs (**S11 Table**)  sDNB and early-warning signals based on the other threshold.(XLSX)  Click here for additional data file
Genes (9): DAPP1, PDCD10, BRSK2, C1GALT1C1, TLR1, MX1, MEF2A, MEIS2, TOR1A

Column: pcbi.1005633.s013.xlsx-Table_S11-Unnamed_324
Caption: influenza symptoms, as shown in Fig 3 and S2 Fig. There were 10 sDNBs (**S11 Table**)  sDNB and early-warning signals based on the other threshold.(XLSX)  Click here for additional data file
Genes (9): PGK1, SECTM1, CARS2, LIAS, CDK1, MYG1, CALHM2, CITED2, PSENEN

Column: pcbi.1005633.s013.xlsx-Table_S11-Unnamed_325
Caption: influenza symptoms, as shown in Fig 3 and S2 Fig. There were 10 sDNBs (**S11 Table**)  sDNB and early-warning signals based on the other threshold.(XLSX)  Click here for additional data file
Genes (8): SASH1, CLIC1, PDCD10, TRANK1, ING3, TAS2R3, IFIT1, PSME2

Column: pcbi.1005633.s013.xlsx-Table_S11-Unnamed_326
Caption: influenza symptoms, as shown in Fig 3 and S2 Fig. There were 10 sDNBs (**S11 Table**)  sDNB and early-warning signals based on the other threshold.(XLSX)  Click here for additional data file
Genes (9): EDEM2, PSME2, DNAJC7, MAPK8IP1, CARS2, LAMTOR2, FOXM1, PRRX1, MTHFD2

Column: pcbi.1005633.s013.xlsx-Table_S11-Unnamed_327
Caption: influenza symptoms, as shown in Fig 3 and S2 Fig. There were 10 sDNBs (**S11 Table**)  sDNB and early-warning signals based on the other threshold.(XLSX)  Click here for additional data file
Genes (9): DMAC2L, HSPA4L, SIDT2, ZNF586, MYD88, SCN3A, MLX, UEVLD, KANSL1L

Column: pcbi.1005633.s013.xlsx-Table_S11-Unnamed_328
Caption: influenza symptoms, as shown in Fig 3 and S2 Fig. There were 10 sDNBs (**S11 Table**)  sDNB and early-warning signals based on the other threshold.(XLSX)  Click here for additional data file
Genes (9): TMEM260, CNIH4, FADS2, SNX3, RBM12B, LGMN, ERLIN1, EPHB1, WDR48

Column: pcbi.1005633.s013.xlsx-Table_S11-Unnamed_329
Caption: influenza symptoms, as shown in Fig 3 and S2 Fig. There were 10 sDNBs (**S11 Table**)  sDNB and early-warning signals based on the other threshold.(XLSX)  Click here for additional data file
Genes (9): TFEC, REEP4, SIL1, SNX10, SHFL, CUX1, RBP4, GPR75, CTSV

Column: pcbi.1005633.s013.xlsx-Table_S11-Unnamed_330
Caption: influenza symptoms, as shown in Fig 3 and S2 Fig. There were 10 sDNBs (**S11 Table**)  sDNB and early-warning signals based on the other threshold.(XLSX)  Click here for additional data file
Genes (9): COL4A2, PHLDA2, TRIM21, TMEM260, IFI44, NFIL3, AZI2, RO60, H4C3

Column: pcbi.1005633.s013.xlsx-Table_S11-Unnamed_331
Caption: influenza symptoms, as shown in Fig 3 and S2 Fig. There were 10 sDNBs (**S11 Table**)  sDNB and early-warning signals based on the other threshold.(XLSX)  Click here for additional data file
Genes (9): MRPL17, SNX16, DOCK4, MSR1, POLR3G, APOL3, POLR2C, PPEF1, BTK

Column: pcbi.1005633.s013.xlsx-Table_S11-Unnamed_332
Caption: influenza symptoms, as shown in Fig 3 and S2 Fig. There were 10 sDNBs (**S11 Table**)  sDNB and early-warning signals based on the other threshold.(XLSX)  Click here for additional data file
Genes (9): CD40, TOR1A, SCNM1, GPD2, VRK2, DUSP5, PERP, NUP50, BAK1

Column: pcbi.1005633.s013.xlsx-Table_S11-Unnamed_333
Caption: influenza symptoms, as shown in Fig 3 and S2 Fig. There were 10 sDNBs (**S11 Table**)  sDNB and early-warning signals based on the other threshold.(XLSX)  Click here for additional data file
Genes (9): CNIH4, GNAI3, AMBRA1, PDE4B, GIMAP4, ACOX2, UBFD1, CA9, TENT5A

Column: pcbi.1005633.s013.xlsx-Table_S11-Unnamed_334
Caption: influenza symptoms, as shown in Fig 3 and S2 Fig. There were 10 sDNBs (**S11 Table**)  sDNB and early-warning signals based on the other threshold.(XLSX)  Click here for additional data file
Genes (9): RPLP1, MILR1, CTSL, GCNT2, CNP, MMP1, MAFB, CTRL, UBFD1

Column: pcbi.1005633.s013.xlsx-Table_S11-Unnamed_335
Caption: influenza symptoms, as shown in Fig 3 and S2 Fig. There were 10 sDNBs (**S11 Table**)  sDNB and early-warning signals based on the other threshold.(XLSX)  Click here for additional data file
Genes (9): NUDT3, DVL1, DESI2, PSTPIP2, COXFA4, UPP1, STAB1, SNX2, SECTM1

Column: pcbi.1005633.s013.xlsx-Table_S11-Unnamed_336
Caption: influenza symptoms, as shown in Fig 3 and S2 Fig. There were 10 sDNBs (**S11 Table**)  sDNB and early-warning signals based on the other threshold.(XLSX)  Click here for additional data file
Genes (9): MAP3K5, KMO, ATP5MF, LSM4, PMAIP1, LAMTOR5, TGM3, IFITM1, FUT4

Column: pcbi.1005633.s013.xlsx-Table_S11-Unnamed_337
Caption: influenza symptoms, as shown in Fig 3 and S2 Fig. There were 10 sDNBs (**S11 Table**)  sDNB and early-warning signals based on the other threshold.(XLSX)  Click here for additional data file
Genes (9): GALNT3, CYP2J2, CNIH4, MRPS18A, CHEK1, MSTN, CEPT1, PSME1, SEC24D

Column: pcbi.1005633.s013.xlsx-Table_S11-Unnamed_338
Caption: influenza symptoms, as shown in Fig 3 and S2 Fig. There were 10 sDNBs (**S11 Table**)  sDNB and early-warning signals based on the other threshold.(XLSX)  Click here for additional data file
Genes (9): IFIT1, EPCAM, SOCS1, SLC7A2, GNG7, SLC22A3, FAS, F2RL1, HTR1A

Column: pcbi.1005633.s013.xlsx-Table_S11-Unnamed_339
Caption: influenza symptoms, as shown in Fig 3 and S2 Fig. There were 10 sDNBs (**S11 Table**)  sDNB and early-warning signals based on the other threshold.(XLSX)  Click here for additional data file
Genes (9): IFI44, CCL7, MRPL33, IFT38, SRBD1, MUC1, TLR5, SCARF1, RNASE2

Column: pcbi.1005633.s013.xlsx-Table_S11-Unnamed_340
Caption: influenza symptoms, as shown in Fig 3 and S2 Fig. There were 10 sDNBs (**S11 Table**)  sDNB and early-warning signals based on the other threshold.(XLSX)  Click here for additional data file
Genes (9): DESI1, P3H2, GAS6, IFT52, KCNMB1, SAMHD1, EDEM2, CXCL2, CNIH4

Column: pcbi.1005633.s013.xlsx-Table_S11-Unnamed_341
Caption: influenza symptoms, as shown in Fig 3 and S2 Fig. There were 10 sDNBs (**S11 Table**)  sDNB and early-warning signals based on the other threshold.(XLSX)  Click here for additional data file
Genes (9): PPP1R3C, RNF31, MAPKAP1, PPP4R2, BLOC1S1, CTRL, CMC2, AKAP11, ASGR1

Column: pcbi.1005633.s013.xlsx-Table_S11-Unnamed_342
Caption: influenza symptoms, as shown in Fig 3 and S2 Fig. There were 10 sDNBs (**S11 Table**)  sDNB and early-warning signals based on the other threshold.(XLSX)  Click here for additional data file
Genes (9): SNRPD3, TBC1D8B, DBI, ZSCAN5A, DYNLT1, RGL1, IFI44, PSMB9, XIAP

Column: pcbi.1005633.s013.xlsx-Table_S11-Unnamed_343
Caption: influenza symptoms, as shown in Fig 3 and S2 Fig. There were 10 sDNBs (**S11 Table**)  sDNB and early-warning signals based on the other threshold.(XLSX)  Click here for additional data file
Genes (9): SNTB1, CCR2, APOL2, S100A12, GPRC5A, SLC12A3, C6orf62, DESI2, ABTB2

Column: pcbi.1005633.s013.xlsx-Table_S11-Unnamed_344
Caption: influenza symptoms, as shown in Fig 3 and S2 Fig. There were 10 sDNBs (**S11 Table**)  sDNB and early-warning signals based on the other threshold.(XLSX)  Click here for additional data file
Genes (9): PTPRO, CTSS, LNPEP, ZCCHC2, LAIR1, DPPA4, VMP1, NUDT1, SCARF1

Column: pcbi.1005633.s013.xlsx-Table_S11-Unnamed_345
Caption: influenza symptoms, as shown in Fig 3 and S2 Fig. There were 10 sDNBs (**S11 Table**)  sDNB and early-warning signals based on the other threshold.(XLSX)  Click here for additional data file
Genes (9): IDH2, NT5DC2, RALB, RGL1, TSNAX, LTBR, TMEM140, NSL1, NR1H3

Column: pcbi.1005633.s013.xlsx-Table_S11-Unnamed_346
Caption: influenza symptoms, as shown in Fig 3 and S2 Fig. There were 10 sDNBs (**S11 Table**)  sDNB and early-warning signals based on the other threshold.(XLSX)  Click here for additional data file
Genes (9): TIMM17B, MAGT1, SPATA2L, KLHDC10, TBC1D2B, SRPX, DDX60, PIM2, IGFBP1

Column: pcbi.1005633.s013.xlsx-Table_S11-Unnamed_347
Caption: influenza symptoms, as shown in Fig 3 and S2 Fig. There were 10 sDNBs (**S11 Table**)  sDNB and early-warning signals based on the other threshold.(XLSX)  Click here for additional data file
Genes (9): CCT2, CELSR2, P2RY14, ATP6V1E1, OTOF, LGALS3BP, ASB13, LRRTM4, BMX

Column: pcbi.1005633.s013.xlsx-Table_S11-Unnamed_348
Caption: influenza symptoms, as shown in Fig 3 and S2 Fig. There were 10 sDNBs (**S11 Table**)  sDNB and early-warning signals based on the other threshold.(XLSX)  Click here for additional data file
Genes (9): GDE1, PTPRC, TANK, PSMA4, SERPINB2, MED6, TDRD7, IL15, ISG15

Column: pcbi.1005633.s013.xlsx-Table_S11-Unnamed_349
Caption: influenza symptoms, as shown in Fig 3 and S2 Fig. There were 10 sDNBs (**S11 Table**)  sDNB and early-warning signals based on the other threshold.(XLSX)  Click here for additional data file
Genes (9): SLC31A2, CLIC1, APOC3, CORO2A, CFD, SLC12A8, RHBDF2, ZC3HAV1, GMFG

Column: pcbi.1005633.s013.xlsx-Table_S11-Unnamed_350
Caption: influenza symptoms, as shown in Fig 3 and S2 Fig. There were 10 sDNBs (**S11 Table**)  sDNB and early-warning signals based on the other threshold.(XLSX)  Click here for additional data file
Genes (8): RTCB, IRF2, SDHC, SERINC1, MRPL24, TLR8, SNRPF, TIGD6

Column: pcbi.1005633.s013.xlsx-Table_S11-Unnamed_351
Caption: influenza symptoms, as shown in Fig 3 and S2 Fig. There were 10 sDNBs (**S11 Table**)  sDNB and early-warning signals based on the other threshold.(XLSX)  Click here for additional data file
Genes (9): C1D, SLA, RNFT1, STX16, DYNLT3, BUB1B, SLC6A12, NIP7, TAS2R3

Column: pcbi.1005633.s013.xlsx-Table_S11-Unnamed_352
Caption: influenza symptoms, as shown in Fig 3 and S2 Fig. There were 10 sDNBs (**S11 Table**)  sDNB and early-warning signals based on the other threshold.(XLSX)  Click here for additional data file
Genes (9): PSMB10, SLC31A1, RB1CC1, CHMP5, CRISP2, HINT1, TRIP6, SDF2L1, SCARF1

Column: pcbi.1005633.s013.xlsx-Table_S11-Unnamed_353
Caption: influenza symptoms, as shown in Fig 3 and S2 Fig. There were 10 sDNBs (**S11 Table**)  sDNB and early-warning signals based on the other threshold.(XLSX)  Click here for additional data file
Genes (9): ZNF562, BAMBI, ATF6, IFI44L, GDF15, ABT1, IRF1, ATP6V0E1, RRAS

Column: pcbi.1005633.s013.xlsx-Table_S11-Unnamed_354
Caption: influenza symptoms, as shown in Fig 3 and S2 Fig. There were 10 sDNBs (**S11 Table**)  sDNB and early-warning signals based on the other threshold.(XLSX)  Click here for additional data file
Genes (9): CHCHD2, CTNNBL1, GTF2H5, ZDHHC3, CDC20, LMO4, PDCD1LG2, SCUBE2, STAG2

Column: pcbi.1005633.s013.xlsx-Table_S11-Unnamed_355
Caption: influenza symptoms, as shown in Fig 3 and S2 Fig. There were 10 sDNBs (**S11 Table**)  sDNB and early-warning signals based on the other threshold.(XLSX)  Click here for additional data file
Genes (9): SERPINB2, TENT5A, SNRPF, IL1RN, CCDC88A, PSMA3, TRAP1, LY6E, ZCCHC2

Column: pcbi.1005633.s013.xlsx-Table_S11-Unnamed_356
Caption: influenza symptoms, as shown in Fig 3 and S2 Fig. There were 10 sDNBs (**S11 Table**)  sDNB and early-warning signals based on the other threshold.(XLSX)  Click here for additional data file
Genes (9): EML4, ST3GAL5, LMNB2, AIDA, UQCRB, CLEC1A, CTSZ, UBA6, OSGIN2

Column: pcbi.1005633.s013.xlsx-Table_S11-Unnamed_357
Caption: influenza symptoms, as shown in Fig 3 and S2 Fig. There were 10 sDNBs (**S11 Table**)  sDNB and early-warning signals based on the other threshold.(XLSX)  Click here for additional data file
Genes (9): TRIM26, ISCA1, ARPC1A, OSBPL1A, HHEX, MED28, ELF4, ANXA3, A2M

Column: pcbi.1005633.s013.xlsx-Table_S11-Unnamed_358
Caption: influenza symptoms, as shown in Fig 3 and S2 Fig. There were 10 sDNBs (**S11 Table**)  sDNB and early-warning signals based on the other threshold.(XLSX)  Click here for additional data file
Genes (9): MEOX2, VPS9D1, ANKFY1, MRPS28, GNA14, RBBP5, ETV6, NAB1, CCN2

Column: pcbi.1005633.s013.xlsx-Table_S11-Unnamed_359
Caption: influenza symptoms, as shown in Fig 3 and S2 Fig. There were 10 sDNBs (**S11 Table**)  sDNB and early-warning signals based on the other threshold.(XLSX)  Click here for additional data file
Genes (9): RMND5B, C1GALT1C1, IFI35, ENTPD7, DBR1, SLAMF7, TCIM, DNAJC15, ACOT9

Column: pcbi.1005633.s013.xlsx-Table_S11-Unnamed_360
Caption: influenza symptoms, as shown in Fig 3 and S2 Fig. There were 10 sDNBs (**S11 Table**)  sDNB and early-warning signals based on the other threshold.(XLSX)  Click here for additional data file
Genes (8): UGCG, IFIT1, NDUFS5, CCR1, UQCR11, SHCBP1, RSAD2, WSB1

Column: pcbi.1005633.s013.xlsx-Table_S11-Unnamed_361
Caption: influenza symptoms, as shown in Fig 3 and S2 Fig. There were 10 sDNBs (**S11 Table**)  sDNB and early-warning signals based on the other threshold.(XLSX)  Click here for additional data file
Genes (9): IRAK4, SOCS3, IGSF3, RAB15, VIPAS39, AMOTL2, ZCCHC2, CSTA, SLPI

Column: pcbi.1005633.s013.xlsx-Table_S11-Unnamed_362
Caption: influenza symptoms, as shown in Fig 3 and S2 Fig. There were 10 sDNBs (**S11 Table**)  sDNB and early-warning signals based on the other threshold.(XLSX)  Click here for additional data file
Genes (9): MAP3K5, TNFAIP6, ING3, ZNF200, KIF15, MRPL12, RHBDF2, TAF7, CTBS

Column: pcbi.1005633.s013.xlsx-Table_S11-Unnamed_363
Caption: influenza symptoms, as shown in Fig 3 and S2 Fig. There were 10 sDNBs (**S11 Table**)  sDNB and early-warning signals based on the other threshold.(XLSX)  Click here for additional data file
Genes (9): RASGRP3, ATP5MF, UQCR11, RAB3GAP1, SNAP23, FPR1, DNAJC7, MOB1A, KAT2B

Column: pcbi.1005633.s013.xlsx-Table_S11-Unnamed_364
Caption: influenza symptoms, as shown in Fig 3 and S2 Fig. There were 10 sDNBs (**S11 Table**)  sDNB and early-warning signals based on the other threshold.(XLSX)  Click here for additional data file
Genes (9): FOXE3, PLEK, GPM6B, GTPBP8, CHD1, SMARCD3, PSME2, ADSS2, MARCO

Column: pcbi.1005633.s013.xlsx-Table_S11-Unnamed_365
Caption: influenza symptoms, as shown in Fig 3 and S2 Fig. There were 10 sDNBs (**S11 Table**)  sDNB and early-warning signals based on the other threshold.(XLSX)  Click here for additional data file
Genes (9): IRF1, CIAO2B, IFIT2, BST1, NLGN1, ACBD3, APOBEC3G, WSB1, OAS1

Column: pcbi.1005633.s013.xlsx-Table_S11-Unnamed_366
Caption: influenza symptoms, as shown in Fig 3 and S2 Fig. There were 10 sDNBs (**S11 Table**)  sDNB and early-warning signals based on the other threshold.(XLSX)  Click here for additional data file
Genes (9): EGR2, TMEM123, HYPK, RPS6KA5, XRCC4, KIAA0040, TNFSF12, FGG, IFI44L

Column: pcbi.1005633.s013.xlsx-Table_S11-Unnamed_367
Caption: influenza symptoms, as shown in Fig 3 and S2 Fig. There were 10 sDNBs (**S11 Table**)  sDNB and early-warning signals based on the other threshold.(XLSX)  Click here for additional data file
Genes (9): EGR2, SERPINB1, RNF138, SNX13, ING1, TMEM51, TRIM25, TM9SF1, PIMREG
